Gene lists read by software from the paper's tables and supplementary files (Rummagene). Names were converted to human gene symbols, whatever the organism studied; row order is not kept.

Genes (7): F5 F3 F8 ATP5PF F9 F7 F2
Column: CMMM2013-625729.nxml--Formulation_no; CMMM2013-625729.nxml--Batch
Caption: From the kinetic modeling study (**Table 5**)  Kinetic modeling of formulations (F1–F9)F1F2F3F4F5F6F7F8F9

Paper: PMC3710648
